Gene lists read by software from the paper's tables and supplementary files (Rummagene). Names were converted to human gene symbols, whatever the organism studied; row order is not kept.

Genes (9): MUC1, MUC16, MUC19, MUC2, MUC4, MUC5AC, MUC5B, MUC7, MUC8
Column: CTI2-9-e01120.nxml--Mucin
Caption: the luminal surface, and their type and quantity vary depending on location. To date, 2**1**  Mucins related to respiratory diseaseSecreted – gel‐formingMUC2MUC5ACMUC5BMUC19Secreted – non‐gel‐formingMUC7MUC8Membrane boundMUC1MUC4MUC16

Paper: PMC7077995
